Source: Rummagene, which extracts columns of genes from supplementary tables. Genes are given as human symbols even where the study used another organism, and not in the table's order.

Genes (10): C12orf57, C2, C3, C4A, C5, C6, C7, C9, PLAC8, SUPT20H
Column: 13059_2019_Article_1887.nxml--Abbreviation
Caption: studies where patient-specific covariables such as gender, age, and smoking occur as covariates. Table **1**  CovariatesC1C2C3C4C5C6C7C8C9C10C11C12C13C14C15

Paper: PMC6915982
